Gene lists read by software from the paper's tables and supplementary files (Rummagene). Names were converted to human gene symbols, whatever the organism studied; row order is not kept.

Genes (300): CFL1, TUBB4B, SEPTIN9, ASPH, DBNL, RAD23A, SPG21, HOOK1, VCL, DLD, RPN1, ILF3, TPM1, EIF3G, MTPN, EIF4H, SUN2, NME2, KRT8, PRKDC, TAGLN2, LMNB1, S100A6, CIRBP, ACTR1A, ANP32E, RAD23B, VIM, RRM1, CTTN, BOD1L1, DAG1, COTL1, HSPB1, CCT5, RAB14, ACTB, DDB1, CS, TFRC, KPNA3, CALM1, LONP1, EEF1G, FTH1, CPS1, CCAR2, AHSA1, SCO1, SON, IPO9, TRAPPC13, CCDC86, ADK, HEBP1, SORD, SLC1A5, PDXK, BCL2L13, CHMP4B, NUP214, RPS17, TPI1, ENO1, TSC22D1, OXCT1, ATP5PF, UBB, KRT18, PARK7, XPNPEP1, CSE1L, TSLIG3A, PDXDC1, TMSB10, NONO, UBE2V1, RAI14, PFDN2, ACADVL, EIF6, HSPA9, IFITM2, CALR, RPL9, KRT1, RRBP1, YBX1, IQGAP2, ARPC2, KIF5B, TXNRD1, PPT1, RCN2, TPM3, MARCKS, CYB5B, MRRF, SDF2L1, CMPK1, ANXA3, GCSH, ASAH1, MSN, PCNA, HNRNPUL2, FEN1, LMAN1, EEF1D, MYDGF, EEF1A1, PFDN6, CLTC, GOLGA2, OAT, YWHAE, B2M, NACA, SF3A1, TAF15, CAND1, SNCG, PFDN5, ZFAND6, IQGAP1, ACTN4, COA6, LGALS3, EEF2, DBI, RDX, CAP1, AHNAK2, PSIP1, CTSD, TLN1, VARS1, TXNDC5, MCFD2, RAB2A, RANGAP1, PABPC1, RHOC, HM13, STMN1, RPL12, EIF3L, LMNA, SF3B2, PPP2R1A, EEF1B2, HSPD1, CD2BP2, CDA, PEBP1, PTMS, PDCD4, CTSC, RMDN1, TPD52, ARPP19, RPL26, NDUFB11, EML4, NUMA1, HSP90AB1, FLNA, KRT10, NUCLEOLIN, THOP1, VCP, VDAC1, CDC5L, ATP5F1B, KRT17, STRAP, PHGDH, SQSTM1, CD44, EIF3K, PSMA3, TPM4, TAGLN, VAMP3, CCT6A, SHISA5, PAIP2, AKAP12, ADRM1, THRAP3, SAFB, SNRPD3, EIF5A, PSME1, PKM, SKP1, NADK2, G3BP1, DCTN2, MYH9, PGK1, MVP, GTF2E1, COPB1, PHB1, COPZ1, EPB41L2, HSP90AA1, SND1, NOMO3, MRPS17, MCAM, CLNS1A, HSPA8, CKAP4, RPS7, TMPO, MCM3, COPG1, ERH, NUP62, GANAB, HYOU1, HSPA4, KHDRBS1, YWHAG, TUBA1B, SPTAN1, MAP1B, EFTUD2, ANP32A, TXN, RBM3, PRDX3, CLTA, VAT1, DYNC1H1, AHNAK, HSPA1A, BASP1, FASN, HNRNPU, JUP, CAPRIN1, YWHAQ, FKBP4, PLS3, NES, RPS12, DCTN3, UQCRB, VAPB, PRKCSH, CTNNA1, ATP5F1D, HNRNPR, DNAJC7, EZR, CCT3, NDUFB9, YWHAH, PSMD2, KRT7, EIF4G1, LDHB, NASP, SYNCRIP, ARCN1, CYRIB, SLC3A2, KTN1, PLEC, CAST, UBE2V2, USO1, DIABLO, CKB, HCCS, FDX1, ALB, SH3BGRL, PSMC3, VPS29, HSPA5, MT-CO2, PSMA5, NUDC, CHD4, YWHAB, TRIM28, TWF1, PLIN3, MAP4, RUVBL2, P4HB, BAG2, KPNB1, GTF2I, DOHH, FLNB
Column: ja4c12928_si_002.xlsx-1000_uM-Gene

Genes (303): ANP32E, NONO, RRBP1, CTSC, PSMA3, RCN2, NUP62, KIF5B, PDXDC1, HNRNPR, DNAJC7, NES, RPS12, PARK7, SYNCRIP, DLD, CCT5, CALR, SUN2, BAG2, LMNB1, LONP1, NDUFB11, AHNAK2, MCM3, TPM4, RPL12, USO1, COTL1, CTNNA1, MAP4, PDXK, ASPH, FDX1, PSMA5, MCFD2, HNRNPU, PTMS, KRT10, FLNB, CAND1, MCAM, PFDN6, ACADVL, KTN1, COPB1, CYB5B, BCL2L13, DYNC1H1, DDB1, ENO1, FASN, CTTN, EZR, MVP, HSPA4, TAF15, SNCG, ARPP19, CTSD, CLNS1A, PEBP1, CAST, ATP5PF, P4HB, RPN1, PSME1, TPM1, EEF1G, SF3A1, TMSB10, YWHAE, YBX1, ERH, ANXA3, COA6, HNRNPUL2, TSC22D1, RAI14, NUCLEOLIN, JUP, RHOC, ALB, EEF1A1, CKAP4, HSPB1, HCCS, ANP32A, SF3B2, DBI, RDX, PHGDH, AKAP12, BOD1L1, YWHAQ, HSPA1A, KRT8, MYH9, FKBP4, IPO9, EML4, PCNA, ASAH1, FLNA, GTF2I, CHD4, HSP90AB1, EIF5A, UBB, HSPA5, RAD23B, TPM3, RPS17, CSE1L, KRT1, HOOK1, TUBB4B, NASP, CHMP4B, TSLIG3A, CMPK1, MTPN, IQGAP1, NADK2, HSPD1, SPG21, BASP1, EIF6, ILF3, NDUFB9, VDAC1, CLTA, TMPO, SHISA5, TXNDC5, OXCT1, FTH1, MARCKS, CDC5L, MT-CO2, CYRIB, SND1, SERPINH1, HM13, TWF1, VARS1, DIABLO, FEN1, LGALS3, RPL9, SH3BGRL, THRAP3, COPZ1, RRM1, SKP1, PNN, G3BP1, B2M, PDCD4, MRPS17, TXNRD1, ARCN1, YWHAH, KRT18, SEPTIN9, AHSA1, EIF3L, PFDN2, GCSH, CD2BP2, SNRPD3, SLC3A2, ADK, SAFB, UBE2V1, ACTN4, VAMP3, MAP1B, EPB41L2, DBNL, EIF4H, MYDGF, PLIN3, NOMO3, CCDC86, KPNA3, LDHB, UQCRB, YWHAG, AHNAK, CPS1, KRT17, GTF2E1, PABPC1, RANGAP1, CAP1, IFITM2, RUVBL2, HEBP1, S100A6, CD44, CKB, PRKCSH, SCO1, CALM1, PRDX3, SYAP1, PHB1, SPTAN1, EEF1B2, PKM, VAT1, PRKDC, PLEC, PLS3, RBM3, CAPRIN1, TLN1, NUMA1, HYOU1, CCT6A, STMN1, TUBA1B, EEF1D, EIF3G, PAIP2, VCP, TMEM43, YWHAB, MRRF, ADRM1, ATP5F1D, UBE2V2, KPNB1, RMDN1, CFL1, TAGLN2, OAT, TFRC, PPT1, SDF2L1, VIM, SQSTM1, SON, EFTUD2, RAB14, RAD23A, DCTN2, RPS7, ACTB, EIF4G1, GOLGA2, DCTN3, LMAN1, PSMC3, XPNPEP1, RAB2A, PSMD2, HSP90AA1, TXN, VCL, NUP214, CCT3, NACA, TRIM28, ATP5F1B, COPG1, RPL26, STRAP, PGK1, PSIP1, EEF2, MSN, EIF3K, ARPC2, ACTR1A, CIRBP, KHDRBS1, NUDC, CDA, HSPA8, LMNA, NME2, TPI1, CCAR2, THOP1, SLC1A5, TRAPPC13, TAGLN, PPP2R1A, CLTC, ZFAND6, HSPA9, GANAB, SORD, DOHH, KRT7, PFDN5, IQGAP2, DAG1, TPD52, VAPB, VPS29
Column: ja4c12928_si_002.xlsx-500_uM-Gene

Genes (292): MRRF, CYB5B, MCM3, NACA, FLNB, SH3BGRL, IPO9, RAD23B, PSME1, SDF2L1, PSMA3, HCCS, CD2BP2, CALR, EEF1A1, HNRNPR, YWHAQ, MYDGF, HSP90AA1, FLNA, ATP5F1B, THRAP3, COTL1, HSPA1A, CAP1, NOMO3, PFDN5, HNRNPUL2, TRIM28, PDXK, PNN, RHOC, EIF4H, NASP, ANP32E, RCN2, PCNA, CDC5L, SAFB, SORD, AHNAK2, FDX1, PSMA5, CSE1L, P4HB, CAPRIN1, SNRPD3, UBE2V2, SERPINH1, ACTN4, TPD52, SF3B2, TMPO, SPG21, KRT19, LMNA, SQSTM1, CALM1, PHGDH, NUMA1, ATP5PF, YWHAE, PEBP1, ASAH1, ALB, RPL12, ENO2, CKB, MSN, TWF1, UQCRB, JUP, VCL, CCAR2, ATP5F1D, SLC3A2, SON, HSP90AB1, YBX1, PGK1, PDXDC1, RPL26, S100A6, KRT15, PPP2R1A, RRM1, XPNPEP1, PTMS, PSMC3, DCTN3, CPS1, BCL2L13, TLN1, PFDN2, SLC1A5, USO1, AHNAK, RPS7, TAF15, IQGAP2, GTF2E1, SND1, IQGAP1, OAT, RAD23A, FASN, DBNL, KRT7, NUP214, CDA, PARK7, OXCT1, CTTN, PLEC, CYRIB, TPM4, RUVBL2, DCTN2, HSPA9, YWHAH, GOLGA2, EEF2, TUBB4B, HEBP1, ADK, PABPC1, CD44, HNRNPU, PFDN6, EIF3L, NUDC, MARCKS, COPG1, EML4, FKBP4, CLTC, KPNB1, VAMP3, COPB1, RAI14, EIF3K, TPI1, HSPB1, SNCG, TRAPPC13, SKP1, LGALS3, TXN, PHB1, ANP32A, VIM, HYOU1, SHISA5, CLNS1A, GANAB, ACTB, YWHAB, SPTAN1, TSLIG3A, EIF5A, EEF1G, KRT1, DBI, HOOK1, ZFAND6, SCO1, G3BP1, RAB2A, CIRBP, TPM1, EIF4G1, CCT6A, CTSC, CLTA, CHD4, CTSD, SYNCRIP, ACADVL, EZR, RPS12, KHDRBS1, BASP1, CTNNA1, ARPC2, RDX, MVP, LONP1, YWHAG, KRT8, CKAP4, B2M, KTN1, TXNDC5, VAT1, MT-CO2, CAND1, PLIN3, NES, PRDX3, ENO1, CCDC86, VDAC1, UBB, LMNB1, HSPD1, BAG2, RMDN1, MRPS17, EPB41L2, CMPK1, NADK2, LMAN1, RANGAP1, RAB14, AHSA1, ARCN1, CFL1, TFRC, TPM3, TAGLN, TSC22D1, COA6, PLS3, SF3A1, EFTUD2, CHMP4B, NONO, RPN1, KRT17, MTPN, TMSB10, NUP62, SUN2, IFITM2, NDUFB11, STRAP, HSPA4, PDCD4, PSIP1, EIF6, VCP, THOP1, NME2, CCT3, MCAM, RRBP1, UBE2V1, TXNRD1, MCFD2, MYH9, MAP4, FEN1, RBM3, KRT18, PSMD2, CAST, NDUFB9, ILF3, EEF1D, ERH, PAIP2, SEPTIN9, EEF1B2, GTF2I, DOHH, DYNC1H1, HSPA8, ADRM1, FTH1, HSPA5, ACTR1A, PRKCSH, EIF3G, KPNA3, STMN1, AKAP12, MAP1B, COPZ1, DAG1, PKM, LDHB, KIF5B, RPL9, PPT1, VPS29, CCT5, HM13, DDB1, ASPH, RPS17, NUCLEOLIN, GCSH
Column: ja4c12928_si_002.xlsx-250_uM-Gene

Genes (219): MARCKS, SLC3A2, NES, TPI1, CHD4, LDHB, ENO1, CIRBP, OXCT1, GTF2I, STMN1, TXNRD1, P4HB, RDX, PGK1, KRT10, CD44, KRT17, SAFB, HM13, CCT5, SNCG, SF3B2, KRT8, ILF3, EEF1G, TAGLN, ASAH1, CDA, EIF4H, MYH9, CKB, MTPN, KRT1, ANP32A, RRBP1, EEF1B2, RAB14, CAPRIN1, RHOC, DDB1, EIF4G1, PSME1, EIF3L, IFITM2, MCAM, CTTN, KIF5B, VCP, PLEC, PRDX3, ACTB, PAIP2, SKP1, CD2BP2, FDX1, CTSC, LMAN1, SERPINH1, ADK, TPM3, PRKCSH, RPS17, HOOK1, CALM1, MT-CO2, BAG2, DBNL, VDAC1, UBB, PSIP1, YWHAE, DOHH, HSPD1, HNRNPU, CCT3, KRT19, SEPTIN9, VIM, PPT1, ATP5F1D, KRT18, STRAP, XPNPEP1, MAP1B, SYNCRIP, SPG21, PLIN3, SQSTM1, HYOU1, HNRNPR, THRAP3, RPL26, CFL1, VCL, TAF15, VAMP3, PSMC3, TXN, FKBP4, ANXA3, NOMO3, EIF3K, CAND1, RAB2A, NUCLEOLIN, TUBB4B, HCCS, LMNA, MYDGF, TXNDC5, RPL9, CAP1, LONP1, TSLIG3A, PCNA, RRM1, SND1, RMDN1, RAI14, YBX1, MRPS17, NONO, CCAR2, EEF1A1, IQGAP2, CLNS1A, ANP32E, IQGAP1, MRRF, DYNC1H1, SCO1, CKAP4, BCL2L13, RPS12, G3BP1, CYB5B, CTSD, ALB, ERH, ARPC2, TPM4, PDCD4, KPNB1, AHSA1, BASP1, ARCN1, CAST, PFDN2, COPG1, ACTR1A, PKM, DBI, COPB1, PEBP1, MCFD2, MCM3, TPD52, HSPB1, KTN1, SH3BGRL, NASP, NUDC, HSPA9, YWHAB, SF3A1, FLNA, AKAP12, SUN2, KRT7, PARK7, HSP90AA1, EIF6, EIF3G, PSMA5, ATP5F1B, HSPA8, UBE2V2, PDXDC1, CSE1L, PFDN5, SPTAN1, PLS3, HSP90AB1, COTL1, RUVBL2, EPB41L2, RCN2, AHNAK, COA6, FASN, EEF1D, CMPK1, MSN, EFTUD2, DCTN2, SON, YWHAG, SNRPD3, PDXK, LMNB1, S100A6, DCTN3, CDC5L, CTNNA1, PPP2R1A, PABPC1, ATP5PF, HSPA5, MAP4, EZR, CALR, TMSB10, UQCRB, ACADVL, ACTN4, HEBP1, PHB1, FLNB
Column: ja4c12928_si_002.xlsx-50_uM-Gene

Genes (81): PHGDH, CLTA, ACTB, FLNA, HCCS, DLD, KPNB1, THOP1, TLN1, ANP32A, TMEM43, RPN1, PSMA3, LMAN1, YWHAQ, CD44, MSN, VIM, PAICS, STMN1, GOLGA2, YWHAB, PHB1, KRT7, IFITM2, UBE2V2, CYRIB, PSME1, MTPN, PSMA5, TFRC, TPM4, RRM1, ASAH1, RDX, NADK2, ADRM1, VCP, HSP90AA1, PLS3, ALB, ARPP19, RANGAP1, NUP62, CKB, CLTC, SKP1, PEBP1, PFDN6, TMPO, PFDN5, CCT5, CKAP4, RAB14, KIF5B, DBI, HSP90AB1, STRAP, CIRBP, DCTN3, NASP, VPS29, PFDN2, TAF15, TUBB4B, PPP2R1A, TPI1, SH3BGRL, GCSH, YWHAH, EFTUD2, COPZ1, MYDGF, UBE2V1, SLC1A5, EIF2S1, TXN, OXCT1, RAD23B, PCNA, DNAJC7
Column: ja4c12928_si_003.xlsx-Proteome-Wide_Analysis-Gene

Genes (86): LMNA, VARS1, SSR3, RMDN1, ACTB, HSP90AA1, C19orf25, CTNNA1, ASAH1, CDH1, ILF3, JUP, ARCN1, DOHH, HSPA9, PTMS, MT-CO2, NASP, P4HB, DIABLO, HYOU1, PLEC, G3BP1, HNRNPU, TNXB, PRDX3, ENO2, STMN1, KRT18, CALM1, CFL1, TMSB4X, MYH9, NUCB1, PPP6R3, ADIRF, EIF4G1, COX6B1, ACADVL, HSPB1, PTPA, EIF6, EPS15, S100A6, RPS17, COPB1, EFTUD2, PGK1, PDCD4, TXN, PPT1, FASN, LMNB1, BCL2L13, FDX1, RRBP1, PSIP1, ERP27, SNCG, SCRN1, PARK7, PSME1, KRT8, CTTN, HSPD1, PRKCSH, CAST, MAP4, CMPK1, TPD52L2, SND1, CAND1, VAMP3, KTN1, TPI1, ENO1, KRT19, DCTN2, TAF7, CTSD, EIF4H, ITGA2, NUCLEOLIN, LGALS3, ATP5F1D, ADK
Column: ja4c12928_si_004.xlsx-Mass-booster_proteome-Gene

Genes (1961): KBTBD3, MRTO4, COX7A2L, RPS27, PPP1R12A, KHDRBS1, LOC102724023, LMNB2, GFPT1, DDX21, H1-4, MRPL18, TFG, TIGAR, HINT2, CAND1, MT-CO2, RAB31, CMBL, PTGES, ELOC, CYSTM1, CHMP4B, COPE, VPS29, CHMP2B, TOMM34, MRPL3, ATP5PO, MRPS25, KRT14, MPG, MCM6, ANXA1, ARL3, EMC3, ATAD3B, HEBP1, LCN2, ATG3, CRIP2, BANF1, ARPC4, NONO, ATP6V1D, GLA, PSMB8, CAVIN1, RBMX, AKR7A2, SDF4, COX5B, EEF1G, P4HA2, KRT77, PRKAR1A, SWAP70, HMGB3, S100A10, CACNG6, KTN1, SERPINB3, EIF2A, SCGB2A2, LACRT, ATAD3A, RAP1B, CCDC134, LRRC57, EMC1, RAB5A, GNAS, EMC7, FKBP1A, AKR1B1, LGALS3, LONP1, COPS7A, DYNC1LI2, SKP1, HSPA1A, RPS9, CDK1, AARS1, ST13, ACTB, GMPS, ELOA, ATP5F1D, TMEM109, NUMA1, RSL1D1, UFL1, EEF2, AFG3L2, MRPL46, LAMB1, GNPNAT1, STIP1, IMMT, GEMIN5, BAX, MRPS22, RAB35, FUBP1, CDC42, B3GAT3, UQCRQ, SEC31A, FGF2, DPYSL2, PSMB7, TRAF2, RAP2C, BSG, CALR, GLUD1, SUMO1, BLVRB, HADHB, NUP50, MOB1B, KRT6A, RPSA, WDR5, SCO2, HCCS, LETM1, ACTL6A, IST1, PSMA3, DDX1, NIPSNAP2, MAGT1, SEC62, MRPS2, S100A6, RPS14, TMED2, ELOB, PRAF2, H2BC12, MAP1B, TRMT10C, SNRNP40, PSMD14, LSM4, HRNR, P4HA1, WARS1, ACP1, COLGALT1, NPM1, MEMO1, PDIA3, ENG, FAM50A, HSPA4, TAGLN, MRPS17, CAT, ROR1, AGPS, EHD2, DARS2, SPCS2, TMCO1, ARF4, RAB23, LUC7L3, DUSP3, ARPC1A, PDLIM7, NUP98, SRM, FAM114A1, MRPS18B, RABGGTB, IGF2BP3, ISG15, SH3GL1, SUB1, DDX3X, CDC73, TPP1, ARFGAP1, NASP, PSMD4, GPX1, OTUB1, MRPL44, HEXB, UFD1, LAMTOR2, NDUFS1, GRWD1, SLC25A20, TYMS, PPIF, RARS1, KPLCE, CTSZ, EIF3D, HCFC1, ANXA5, CHMP1B, LDHB, STOM, RAB14, NIBAN2, ITGA3, ATP5MG, IDH3G, SURF1, RBPMS, NPLOC4, ZNF326, ARHGAP1, RHOG, SGF29, RANBP1, PRCP, DHRS4, RRM1, TSN, BCAP31, RNH1, ACOT2, SCP2, FLG2, EIF3F, PDHB, SRSF3, MAN1B1, DPCD, CANX, SERPINB1, NCCRP1, MRPL27, DYNC1I2, NME1, HSPE1, ALDH18A1, APOO, TARDBP, RPLP0, EIF4G1, CTNNBL1, SUCLA2, DNPEP, MRPL41, PCBP2, PGLS, APEH, KPNA4, SRSF2, TPM1, RPS18, ILF2, TRA2B, SLC25A3, PRKDC, P3H1, KPNA6, CASP8, SEMG1, IMPDH1, CTSC, SRP72, TMEM43, SYNGR2, NFIC, DDX6, ABHD10, RTCB, GSR, PRRC1, ATPAF2, DSG1, RBBP4, NAMPT, LSM2, CORO1B, KRT5, MRPS9, EEF1B2, VBP1, FXN, UBLCP1, ALYREF, SLC3A2, MAPRE1, USP7, VPS4A, RAC1, PPP1CC, HTATIP2, TUBA4A, UCK2, SETD3, ALDH3A2, ANXA8L1, RPS3, DAD1, C8orf33, NDUFA6, EMC4, SSBP1, DNAJB11, AP3B1, ATP5F1B, GNG12, YWHAQ, RPS15, SFXN1, QKI, RPA3, SEMG2, GLUL, COASY, CPA4, COPS8, CIAPIN1, MAPK1, ITGB1, GLRX3, PDIA4, APMAP, SLC25A13, EIF5, H4C1, LDHA, MRPL45, RAB1B, PRDX6, KARS1, UBB, STAT1, DRG2, NELFE, DYNLL2, GLS, TIMM50, RPLP1, THUMPD1, PIN1, DCTN2, PSAT1, VIM, P4HB, EIF3L, BUB3, GPD2, NDUFB9, EIF2S2, CYB5B, WDFY1, SELENBP1, PPP2R2A, PPME1, MSN, SEPTIN8, NNT, FABP5, PIGK, HPRT1, UBQLN1, GALE, DLST, NDUFS7, PSMB1, ARL1, POLR2E, AK4, RUVBL1, RPL8, FKBP8, EWSR1, SF3B6, PSMC6, UAP1L1, PCMT1, HARS2, RPL36, RAE1, DDX39B, IMPA1, ARPC5, FAF1, UGGT1, DPM3, PARK7, CKB, EIF1, PACSIN3, RAB5B, DPM1, DYNLRB2, DNAJC9, RDX, MIF, AIMP1, GSTO1, AHSA1, COQ9, TGM2, PAICS, AIMP2, SERBP1, CCDC47, PTGES3, CSTA, DDX19A, LAMTOR4, ANXA7, PDCD5, CTPS1, DDOST, PSMB5, VPS28, HDGF, ISOC1, ADRM1, YME1L1, CD59, RNASEH2A, HLA-A, GET3, MRPL12, FKBP9, GALNT7, CTBP1, SEC23A, TUBB6, RPS13, RPL11, UBFD1, CPSF7, IGF2BP1, FHL3, FLNB, DNAJB4, PPIL3, SPTAN1, CYC1, CD44, REEP5, PRKACA, IPO7, CCT4, HMGB2, MRPL47, YIF1B, FLG, LASP1, RRBP1, SLC25A5, HNRNPU, MYBBP1A, TUBA1B, SUCLG1, LMAN2L, PLOD1, PPP5C, CYB5R3, SEPTIN7, SBSN, CDC34, GMFB, GSDME, RPL22, PSMB4, CTTN, ITIH2, NDUFS3, NCBP1, LZTFL1, SLC35A4, TXNDC12, ATP6AP1, PAFAH1B2, APRT, CLIC1, VDAC3, FASN, MRPL22, EXOSC4, RAB5C, NUTF2, PC, ECH1, RPS28, RPL35A, SOD1, ARL8B, ACY1, ACTN1, TMED4, PARP1, CAPZA2, SCGB1D2, NAA50, TAPBP, NDUFA10, RAVER1, UBE2V1, EDIL3, USP39, DPYSL3, ACO2, SERPINH1, RPS26, PRKCSH, ECHDC1, U2AF2, ATP6V0C, DHX15, SNF8, H2AZ1, CIRBP, ALDH3A1, CLINT1, RPL13A, COX7A2, PHB2, AHNAK, NSF, PHB1, SCAMP3, TP53RK, NQO1, SYNJ2BP, PPM1G, SH3BGRL3, LTA4H, PPP1R7, MGST1, SRSF7, HSPB8, GADD45GIP1, PPIH, SEPHS1, ATP5F1A, ECHS1, EEF1D, AZGP1, GAPDH, RFC3, CCZ1B, CLPP, TARS1, TBL1XR1, LSM6, EIF5A, UQCRC2, TPM3, CFL2, SARS1, PACSIN2, HNRNPAB, ARFIP1, ATP5ME, CKM, ARG1, CPSF3, HDAC2, DRAP1, PGRMC1, SPTBN2, ANP32E, BPNT2, CSTF2, AK3, HK1, RPS24, BUB1B, NSFL1C, TMX1, SLC7A5, WDR82, GSDMA, HNRNPA1, RRAGC, KYNU, BTF3, HDLBP, TUBA1C, SNRPC, PSMD6, PSPH, ATP5MK, SCRN1, PPAT, IARS1, PRPSAP1, PIH1D1, IDH3A, TGM3, NDUFC2, EIF4B, DFFA, UQCRC1, CCT8, EIF4A3, GDI1, NARS1, GGH, VPS35, RPL17, MRPL28, CAP1, KRT19, TOR1A, SSRP1, ACTA1, HADHA, EBNA1BP2, SLIRP, GFUS, TRNT1, CLNS1A, TXN, ERLIN1, PRDX2, RPS11, CBFB, ATP5F1C, HINT1, NUP85, NNMT, CPS1, MRPL53, PSMA4, ALB, PIR, SNRNP200, TWF2, EXOSC6, TIAL1, FBRSL1, TES, KRT80, EIPR1, SF3A3, PGAM5, ACBD3, PMM2, OXA1L, CTNNA1, PITHD1, ILF3, GTF2B, NDUFS5, AIP, SERPINB4, TMEM33, MBD2, GBE1, NAP1L4, HTRA2, RPS20, FLNA, DAG1, PHGDH, ADAM9, HBB, RAB11B, SEC13, ORC2, RO60, RPS7, LRRC59, CAPZB, PPIA, G3BP2, DARS1, EMC2, COPA, HSPA5, RPL35, CALM1, LAMTOR3, USP5, COX20, MTX2, UBE2K, RAB27A, PRDX3, RSU1, KRT2, HIBADH, PSMA1, ATL3, HSPA13, YARS1, CSDE1, CYB5R1, ATIC, RANGAP1, ANXA3, ALDOC, CMPK1, ETFA, ASF1A, SF3B4, GIPC1, ACADM, NCLN, BLVRA, TOMM20, CALD1, UBA3, PFDN4, SNX2, GPI, MRPL43, GPD1L, PSMD7, UBE2N, GPX8, SRSF5, HSD17B10, KRT13, CALML5, MCM4, GNAI2, METTL1, EIF1AY, FDPS, CRYAB, IPO5, PARVA, AP1M1, GNB2, ZC3H15, NME3, FUS, HSPA8, TXNRD1, REXO2, COX6C, MCM2, PSMB3, PLCH1, HNRNPA0, SGTA, TGFBI, EIF3E, RPL24, GBA1, PYCR2, LMNB1, PGM2, NUDT5, NUP88, GMPPA, PRXL2A, CLTC, LYPLA2, MTHFD1, CLTA, PPP4C, RAP1GDS1, CACYBP, SUMF2, NADK2, YBX1, RAB32, MYL12B, RAB2A, DSTN, ERH, ATP2A2, RPS10, LANCL1, SUGT1, NCSTN, PPP1R8, AKR1A1, SARNP, ENOPH1, SNRPF, NOP58, EIF3H, NPM3, ANXA4, PTP4A1, G3BP1, ACAA1, DHFR, TUFM, RPL14, PGRMC2, BCCIP, SMARCC1, USP10, SDHB, AHCY, TCP1, EIF4G2, VTA1, LGALS7, EXOSC2, SDF2L1, BMAL2, RPA1, CHORDC1, NUDT1, GNAI1, RPL4, PDCD6, UBE2R2, LIMS1, ACO1, DPP7, TMEM256, ACTR2, SMNDC1, RPL23A, SF3B2, GTF2F1, ATP6V1A, KCTD12, PGM1, QDPR, PSMC1, HSP90AA1, CUL4B, RTRAF, CCT6A, EFTUD2, HAT1, ACTC1, NDUFA13, PYGL, RAB8A, OXSR1, KRT8, CTSB, RPA2, ITGA11, MTAP, MRPL38, PPIB, PEF1, NHP2, ZNF207, YTHDF2, RPS16, ACAD9, SPTBN1, RPS15A, NAA10, CAPZA1, AKR1C2, FKBP11, CLPX, EIF3CL, ATP6V1C1, PA2G4, SOD2, EIF4A2, PRPF31, PPIE, SEC61A1, RPL27, SMC2, PPP1CB, TRAP1, GALNT1, GOLPH3, PDCL3, NUDT21, H2AC20, RBM39, HSP90AB1, UPF3B, DUT, MSH5, FBL, NIPSNAP1, RPLP2, RPS4X, HNRNPL, RFC4, SPR, FKBP10, TCEA1, RPL29, FUBP3, KRT24, GTF2I, MRPL24, UGDH, NECAP1, ARF5, GARS1, TAMM41, DLD, RAB7A, ENO2, ERLIN2, LARP7, LYPLA1, TSLIG3A, MRPL10, MTCH2, DHODH, RPS2, SNRPD1, MTDH, CSNK2B, FUNDC2, ATXN2L, LMAN1, EIF3J, ANP32A, XPO1, HSPH1, DSC1, RPL13, PICALM, MLEC, DEK, MORF4L1, PSMB2, ALDH7A1, HMGB1, PSIP1, TRIM28, CRKL, UBA1, SERPINB6, MGST2, PABPC4, TXNDC5, NDUFB5, IER3IP1, ERGIC1, KRT6B, CYB5A, FAU, NANS, NDUFB10, DRG1, UBA2, LIMCH1, RPL9, SSR3, EIF2B2, SMARCB1, IARS2, FARSA, RBM8A, PRDX5, GLOD4, CARS2, NUDCD1, PDXK, TFRC, ACADVL, ATP5PD, ACAA2, RPL3, PGM5, DNAJB6, CSTF1, S100A8, PPIC, MRPL13, CBX1, KRT17, NACA, GSTM3, CPNE9, TALDO1, DBNL, PRPS1, BASP1, IMPDH2, RPL12, HIGD2A, YWHAH, IL18, OXCT1, CSRP1, SH3BGRL, ITPA, MRPL50, RPS3A, PPP4R3A, PTGES2, ATP6V1F, PSMG2, TXNDC9, NUDCD2, LYZ, BAG1, VASP, PFDN5, COPS7B, AKR1C3, DLAT, EPPK1, THOP1, HSPD1, CCDC124, XRCC5, COPS6, RELA, UBE2V2, NUDC, NDUFS2, PTPN1, ECM1, POTEI, MRPL37, PPIL1, GRHPR, SUCLG2, ARF3, PSMD13, CDC123, ACOX3, MYL9, CYP51A1, PRDX4, SAR1A, HSP90B1, LMNA, SERPINC1, DDX17, LAMC1, DCD, PYCR1, PSMC5, RAB10, DAP3, NDUFS8, MRPL20, TXNDC17, CUTA, ARPC2, PMPCB, TSPO, RDH11, SHMT1, PPID, NDUFV2, RPL7, KRT9, PAFAH1B3, PUF60, VAT1, NSDHL, LRPPRC, MAP1LC3B2, PDCD6IP, GSTK1, COPB2, TPI1, GLO1, ADSL, DSC3, SHMT2, GCSH, SUMO3, LRRC47, PRKAR2A, RFC2, APEX1, DDX5, SEC61B, TBCA, DDX46, TIMM44, PLOD3, SRP54, MAGOHB, GFM1, RPL27A, TSFM, NDRG3, OLA1, PDLIM5, EIF3B, PLS3, PNP, CHLSN, M6PR, CAPN2, RAD23B, DPP3, YWHAE, VMA21, LTF, ACYP1, ATP1B1, LCN1, MESD, TUBG1, AK1, RALA, SFXN3, RPS6, HARS1, ME2, SEC22B, ESYT1, MRPL55, TLN1, HAX1, CBR1, ECI1, PSMD1, RMDN3, MTHFS, PAXX, NME2, IDH1, NUDCD3, EIF3K, VDAC2, MVP, CHMP2A, HNRNPH1, GPKOW, MGME1, SLC25A6, RBMS1, SF3A2, SND1, ACOT13, EIF4H, FABP3, RPN2, GMDS, RCN1, TF, PPT1, CDKN2A, COPG1, APOL2, TXN2, NDUFB8, IDH2, GNAI3, PLP2, PDIA6, RPP14, NUP62, PAIP1, CSE1L, RAB1A, MRE11, STRAP, SRSF6, EIF5B, RPS25, BROX, TSLIG3B, PTPN11, UBXN1, PDLIM1, RMDN1, MCM3, NAP1L1, RPS8, CYRIB, RTN4, MRPL21, PPA1, H1-10, SEC11A, MRPL16, EXOSC7, TRAPPC3, NELFCD, CALU, ARFGAP2, TWF1, DDAH1, METAP1, TIMM23, CALML3, MCTS1, RPL5, EIF2S1, ACOT7, DNAJB1, STUB1, DAB2, SLC25A11, DDB1, SNX1, H1-5, XRCC6, YBX3, PITPNA, GDI2, PIP, PGK1, ZYX, RPL10A, BOLA2, TSNAX, ORMDL2, RRAS, RBM14, DBT, PFN2, RNPEP, TMED9, SF3B3, NAXE, UBAP2L, PIGS, GATAD2A, COPS3, TMEM14C, MAT2A, WBP2, ATP5MF, SRP14, NIT2, MTA2, SNRPA1, PBDC1, POLR2H, SEPTIN11, S100A4, GRB2, OTULIN, TAX1BP3, H1-2, NDRG1, NLN, ENO1, PPP2R5D, CSNK2A2, PAF1, HADH, SNX3, RCC1, KRT12, TUBB2A, CRK, RPL30, SLC25A1, PRPF19, BTF3L4, AFP, NUP93, COX5A, MRPS30, FBXO22, GANAB, SKIC8, PI4K2A, CDK4, GGCT, WDR1, FDXR, AIDA, NAPRT, VAPA, CYCS, GNA13, NEU2, MRPL48, SRP9, FH, CS, ARCN1, HNRNPH2, G6PD, HSPB1, ABHD11, XRN2, C11orf98, SBDS, MRPL19, SERPINB12, H3-7, DECR1, USP14, DNAJC21, CBS, PRMT1, HNRNPD, CDC5L, EXOSC8, SPRYD4, PRSS21, ETFB, EXOSC5, PPIL4, ENO3, TRMT112, IQGAP1, HBA2, ERO1A, SEPTIN9, PNPO, EXOSC9, ARFIP2, TMEM167A, PTRHD1, AK6, ARPC3, SCPEP1, AGK, ITGAV, PIGR, TMED1, NQO2, FXR1, COPZ1, HSDL2, EEF1A1, TPD52L2, COTL1, RPS5, STMN1, A2ML1, ATP6V0D1, ATP5PB, OGDH, EPHX1, RPL28, CHCHD3, MRPL1, GLIPR2, CAD, UPF2, AP2S1, PGD, SNX6, UCHL5, HSPBP1, NIF3L1, MRPS15, PNPT1, PITRM1, KRT78, RPL38, BCKDHA, CTSD, CAPG, NRAS, CSNK2A1, RPL7A, KRT16, RHEB, RPL18A, OAT, C11orf68, ATP1B3, NUP210, NCBP2, RCC2, CNPY2, HSD17B12, SYNCRIP, MAPK14, ALDH2, SAR1B, S100A7, SRPRB, YWHAB, PRIM2, EXOSC3, POLD2, PFKP, NDUFA9, HMGN2, MRPL39, SAE1, UMPS, CCT2, UBE2H, SSR1, PFDN1, TIMM21, RPL19, ZC3HAV1, HNRNPA1L3, GINS1, PSMD3, SDCBP, CDSN, MCM7, UQCRFS1, DBR1, ANP32B, POF1B, SERPINA12, TYMP, PSMG1, PPCS, KPNB1, WDR70, RPL10, RAD23A, SEPTIN6, SLC25A24, TUBB4B, QARS1, FKBP4, HNRNPA2B1, DCPS, VAMP7, PPP3R1, RPL34, PSMD2, VDAC1, SERPINB5, CRYZ, ATP6V1G1, RPL15, NAPA, POLR1C, LMO7, FAM120A, DHPS, SRSF1, SEC24C, SNRPA, ACTR3, DHRS7, MYL6, RPL23, PLIN3, AIFM1, SMARCC2, DDT, RPL37A, MYOF, MAP7, RPL31, HNRNPR, UBE2I, NMT1, SNX12, CNP, UGP2, KRT23, TOR1AIP1, PAK2, CUL4A, RBM17, MRRF, LGALS3BP, HMGA1, DSP, STK26, DCAF7, YKT6, MIEN1, UBTF, NENF, CKAP4, PSME3, IMPA2, KHSRP, FAHD1, AP3S1, CFAP20, PSMD11, PFN1, LEMD2, DNM1L, GSTM1, JCHAIN, B4GALT1, APOD, MRPS23, PSMD12, CLIC4, TUBAL3, GNPDA1, RPS23, CBX5, ACSL3, UQCC5, DHX9, NIT1, S100A14, SAMHD1, HDAC1, MDH2, SYAP1, HYOU1, GNL3, GRPEL1, RPL32, C3, STXBP1, ASPH, MAP2K1, ALCAM, CTSA, CAPNS1, EIF6, TMPO, MRPL49, HMOX2, UCHL3, RAN, LAP3, PSMA5, BPNT1, PLOD2, RPL26, EEF1E1, MATR3, SCO1, PCBP1, NDUFB11, MRPL9, FKBP3, COPS4, CCT5, CRABP2, INPP5F, GOT2, PSMD5, ME1, CHMP3, ACSL4, EZR, PTGR1, DNAJA3, PRPS2, COPS5, KPNA2, PON2, EMD, MCAM, SCCPDH, SYPL1, TTC33, SPATS2L, OTUD6B, ACLY, SRP68, NPEPPS, MRPS27, CCDC25, CRTAP, PLA2G4A, FOLR1, HPCAL1, PEBP1, TIMP2, CCAR2, TPM4, MGST3, PSME2, HNRNPUL2, TSG101, LAMP2, POR, COPS2, STOML2, CISD1, PRPF4, RPN1, LAMP1, MCM5, RPS12, COMT, ALDOA, RBM4, MSI2, API5, ALKBH5, GM2A, TMEM97, NUP155, PSME1, IVD, ACAT2, ERGIC3, KRT86, CSRP2, MRPS18A, TBCB, IDH3B, SRSF9, EIF3I, RPL21, AP2M1, RACK1, CZIB, UROD, SDHA, ALOX12B, DCTN3, HIKESHI, CREB1, GBP1, SAMM50, CPSF6, MRPL15, RAB6A, DDRGK1, RTL8C, TMX2, GET4, VAPB, TUBB, LPP, RHOA, DDX18, CBX3, CNN3, VCP, TMX3, CHP1, GTF2F2, DDX42, TKT, GSS, DTYMK, TRIP10, KRT31, UAP1, NTPCR, PDHA1, UFC1, FEN1, MRPL11, PPP2CB, GNS, HSPA4L, GTF2A2, WBP11, VCL, C1QBP, HP1BP3, PGP, CTBP2, NDUFB4, KRT1, HSD17B4, ALDH1B1, TRIP13, KRT7, SLC1A5, CA2, ELAC2, DYNLL1, NUCLEOLIN, TUBB3, PITPNB, PSPC1, ARF6, SSR4, CPNE1, ABCE1, THBS1, ACTR1A, TOMM22, RAB18, ASAH1, RALY, SLC16A3, RPS21, VPS26B, IDE, KRT3, GLRX, PALLD, PLBD2, HEXA, H3C1, TMED7, PMVK, MTHFD2, KRT72, ELAVL1, VAMP3, SPTLC1, APIP, NUP35, ITGA6, SGSH, VANGL1, RPP40, PSMA7, SORD, LUC7L2, VARS1, S100A9, SCARB2, SNRPD2, DNAJA1, SPCS1, PKP1, CDC37, BUD23, SSB, H2AX, ALDH9A1, CST4, HNRNPA3, HSPA9, PSMA6, BZW1, YWHAG, QNG1, YWHAZ, AARSD1, PEA15, PPA2, ESD, TMED10, EIF4E, PTBP1, LXN, TAGLN2, NAGK, APPL1, MRPS34, MRPL4, PYCR3, LARS1, NUP37, WDR77, EMG1, CSTB, ERP29, EIF4A1, HNRNPK, GSN, SETD7, VPS25, GORASP2, SMS, HNRNPC, ADK, SF3A1, UBE2M, HLA-B, RBBP7, RCN2, MDH1, MYDGF, ACTN4, RTN3, EIF3M, PLEC, LRRK1, POFUT1, UBE2L3, RPL6, GPS1, SNRPE, MTPN, ANXA2, TFAM, ADH5, MAP4, ATP6V1B2, PKM, SCGB1D1, RXRB, RPS27L, CCT3, HM13, B2M, ADSS2, BZW2, TXNL1, UQCR10, CAMK2D, NDUFAF3, SFN, PRMT5, MFF, PSMB6, SRI, HNRNPM, GSTP1, AP2B1, CAPN1, ARHGDIA, MYORG, ENAH, NAE1, SQSTM1, ZMPSTE24, TMOD3, SET, PSMC3, ERP44, NPR3, NFU1, DCK, TOMM40, PLGRKT, COX4I1, TPT1, PAFAH1B1, PXN, LAMTOR1, LUC7L, PCNA, CDK2, RRM2, PUS7, PSMD8, PURB, FARSB, CCT7, AP2A1, BLMH, HNRNPF, CSNK1A1, PCYOX1, ZG16B, CD58, RPS6KA3, ACOX1, NPTN, SIGMAR1, DYNC1LI1, ATXN10, TGM1, KRT4, PRDX1, GALNT2, KRT18, SSU72, DNAJC7, PDCD10, ACAT1, MRPL2, NSUN2, EIF2S3, RECQL, UBE2T, TBL2, ARPC5L, GART, CRIP1, ETHE1, FERMT2, GPNMB, A2M, RPS17, GRSF1, PDHX, PABPN1, ABCF1, VPS26A, TMED5, RAP1A, HNRNPDL, CFL1, SPCS3, CAPRIN1, EHD1, MPST, PSMC2, LGALS1, SNRPD3, ITGA5, SNRPB, SNRNP70, ARPC1B, YIF1A, SEPTIN2, DNAJC8, MKI67, PTPA, CNN2, PPP1CA, CD55, SCARB1, PFAS, PFKM, STATH, TAF15, GOT1, HNRNPH3, PDCD4, TNPO1, MAD2L1, FUCA1, UBE2E1, NHERF1, EIF3G, MRPS26, SFPQ, SLC25A10, BET1, FN3KRP, NT5DC1, KPNA3, MYG1, CD2BP2, TOR1B, SEPTIN10, GNA11, ANXA11, MYH9, RFC5, TTLL12, MRPS28, CTNNB1, EPRS1, S100A11, LMAN2, RUVBL2, PFDN2, AK2, PPP3CA, SCGB2A1, FTH1, PSMC4, GABARAP, DIABLO, KRT10, TSR1, GCDH, NUP54, PABPC1, POLDIP2, PGK2, HIBCH, MOGS, ETF1, LSM3, ADPRS, FKBP2, PMPCA, BAG2, CNDP2, CARS1, FSCN1, ILK, CD46, PPP2R1A, MAPKAPK2, EFHD2, RPS19, ATP6V1E1, RPL18, MRPL23, HMOX1, GCLM, PGAM1, JUP, SUPT16H, MAT2B, PSMA2, CASP14, SNX5, CLU
Column: ja4c12928_si_006.xlsx-A_vs_A1-Gene

Paper: PMC11848821 (part 1 of 3)
